Source: Rummagene, which extracts columns of genes from supplementary tables. Genes are given as human symbols even where the study used another organism, and not in the table's order.

Genes (10): MAPK1, RELA, FOS, STAT3, MAPK3, JUN, SRC, EP300, MAPK14, ESR1
Column: tables_bbaf353.docx-4-MCC

Genes (10): FOS, FPR1, NR3C1, PDGFRB, MET, TNFRSF1A, S1PR1, CCR3, PDGFRA, HIF1A
Column: tables_bbaf353.docx-4-DMNC

Genes (10): RELA, EP300, TP53, STAT3, MAPK3, AKT1, PIK3R1, PIK3CA, MAPK1, SRC
Column: tables_bbaf353.docx-4-MNC; tables_bbaf353.docx-4-Degree; tables_bbaf353.docx-4-Closeness

Genes (10): AKT1, MAPK14, PIK3R1, RELA, PIK3CA, SRC, MAPK3, STAT3, MAPK1, TP53
Column: tables_bbaf353.docx-4-EPC

Genes (10): AKT1, STAT3, CREBBP, TP53, MAPK14, MAPK1, DPP4, SRC, NOS2, PLAUR
Column: tables_bbaf353.docx-4-BottleNeck

Genes (10): AKT1, CREBBP, EP300, STAT3, MAPK1, CASP3, MAPK14, TP53, SRC, ITGB1
Column: tables_bbaf353.docx-4-EcCentricity

Genes (10): SRC, MAPK3, STAT3, MAPK1, EP300, AKT1, EGFR, MAPK14, RELA, TP53
Column: tables_bbaf353.docx-4-Radiality

Genes (10): AKT1, ESR1, TP53, SRC, STAT3, DPP4, F2, EP300, ITGB1, MAPK14
Column: tables_bbaf353.docx-4-Betweenness

Genes (10): RELA, DPP4, MAPK1, MAPK3, MAPK14, AKT1, TP53, STAT3, SRC, PIK3CA
Column: tables_bbaf353.docx-4-Stress

Genes (10): PTPRA, GRIA1, PPIA, GRIA3, NR4A1, CPT2, CCR3, TLR9, ABCB1, PRMT1
Column: tables_bbaf353.docx-4-Clustering_Coefficient

Paper: PMC12342880
